Source: Rummagene, which extracts columns of genes from supplementary tables. Genes are given as human symbols even where the study used another organism, and not in the table's order.

Genes (23): ADAMTS1, ANKRD29, CCDC3, CEBPD, CP, CYP26B1, DEPTOR, DPEP1, FOXRED2, KCNJ15, KLF9, MT1A, MT2A, PER1, RGS2, RNF125, SCARA5, SERPINA3, SGK1, SULT1A1, TENT5B, TSC22D3, ZBTB16
Column: EMS209516-supplement-2.xlsx-SZ26_CD8_ssGSEA_GCT_PROJ_gct_GC-GC-stimulated_gene_signature

Paper: PMC7618275
